Gene lists read by software from the paper's tables and supplementary files (Rummagene). Names were converted to human gene symbols, whatever the organism studied; row order is not kept.

Genes (9): ADAM28 ADAM10 ADAM17 ADAM33 ADAM19 ADAM15 ADAM9 ADAM12 ADAM8
Column: v1.xml-Table_2-Unnamed_0

Paper: PMC9301870
